Paper: PMC12304710
Source: Rummagene, which extracts columns of genes from supplementary tables. Genes are given as human symbols even where the study used another organism, and not in the table's order.

Column: mmc1.docx-1-Antibody
Genes (6): PPARG GAPDH FABP1 SOD2 ME1 KRT18
